Paper: PMC5627939
Source: Rummagene, which extracts columns of genes from supplementary tables. Genes are given as human symbols even where the study used another organism, and not in the table's order.

Column: pone.0185826.s003.xlsx-WES-Unnamed_4
Caption: competent variant calls supported by a minimum of 20 reads across all the samples (**S1 Table**)  Somatic mutation calls.The list of somatic mutations which were selected by competent variant calls supported by a minimum of 20 reads across all the samples.(XLSX)  Click here for additional data file
Genes (62): ITGA11, NF1, HCN1, MBD2, SPTA1, AGTPBP1, ZNF138, FOLH1, PATZ1, WDR90, GALNT8, MIDEAS, PIDD1, AKAP3, SNTG1, CSMD1, KBTBD8, CBLL2, SLC30A2, PDILT, DGKG, TBC1D9B, LIAT1, CREBBP, ZNF107, ARID4A, ZNF223, CBR3, FOXO1, TLN1, KRT24, PCDHA9, GPATCH1, SIDT1, CACNA1D, TAS2R46, ACADVL, SUCLG2, TEKT4, ALDH18A1, FREM3, FOXI1, BCL9L, CYLC2, LRTM3, TSNAXIP1, ACKR5, RALGAPB, ZNF292, CLDN18, PRDM10, OSBPL5, TRIM64C, MBTD1, RUNDC3B, FAM114A1, CDH23, BRWD1, LARGE2, MUC4, UBE3A, NCOA2

Column: pone.0185826.s004.xlsx-Sheet1-Supplementary_Table_2_Sanger_sequencing_results_of_selected_somatic_mutations
Caption: mutually exclusive sets of mutations, the same as was found in the WES data (**S2 Table**)  Sanger sequencing results of selected somatic mutations.Sanger sequencing results of 12 selected somatic mutations in corresponding samples from different area that had not been used for whole exome sequencing.(XLSX)  Click here for additional data file
Genes (11): MBTD1, AGTPBP1, MIDEAS, GPATCH1, ITGA11, TRIM64C, LRTM3, ALDH18A1, DAB2IP, PRDM10, GALT
